Source: Rummagene, which extracts columns of genes from supplementary tables. Genes are given as human symbols even where the study used another organism, and not in the table's order.

Genes (18): CD40LG, CXCL8, IFNA2, IL10, IL13, IL1A, IL1B, IL1RN, IL22, IL36A, IL36B, IL36G, IL5, IL5RA, IL9, IL9R, LTA, TNF
Column: 1742-2094-9-138.nxml--Genes
Caption: context of HIV-1wt, cytokine array results were compared between HIV-1wt and HIV-1∆Vpr-infected MDMs (Table **3**)  Differentially regulated inflammatory genes in MDMs infected with HIV-1 ∆Vpr compared to HIV-1wt(N = 6)CD40LGIFNA2IL10IL13IL1AIL1BILF10IL22IL36AIL36BIL36GIL5IL8IL9LTATNFIL1RNIL5RAIL9R

Paper: PMC3425332
